Gene lists read by software from the paper's tables and supplementary files (Rummagene). Names were converted to human gene symbols, whatever the organism studied; row order is not kept.

Genes (292): A4GNT, ALG1, ALG10, ALG11, ALG12, ALG13, ALG14, ALG2, ALG3, ALG5, ALG6, ALG8, ALG9, ATP6AP1, ATP6AP2, ATP6V0A1, ATP6V0A2, ATP6V0A4, ATP6V1A, ATP6V1E1, B3GALNT2, B3GALT1, B3GALT2, B3GALT5, B3GALT6, B3GAT1, B3GAT2, B3GAT3, B3GLCT, B3GNT2, B3GNT3, B3GNT4, B3GNT5, B3GNT6, B3GNT7, B3GNT8, B3GNT9, B4GALNT1, B4GALNT2, B4GALNT3, B4GALT1, B4GALT2, B4GALT3, B4GALT7, C1GALT1, C1GALT1C1, CAD, CHPF, CHPF2, CHST10, CHST11, CHST12, CHST13, CHST14, CHST15, CHST3, CHST4, CHST6, CHST7, CHSY1, CHSY3, CMAS, COG1, COG2, COG3, COG4, COG5, COG6, COG7, COG8, CRPPA, CSGALNACT1, CSGALNACT2, DAD1, DDOST, DHDDS, DOLK, DOLPP1, DPAGT1, DPM1, DPM2, DPM3, DSE, EOGT, EXT1, EXT2, EXTL1, EXTL2, EXTL3, FAM20B, FKRP, FKTN, FUT1, FUT2, FUT3, FUT4, FUT5, FUT6, FUT7, FUT8, FUT9, G6PC3, GALNT1, GALNT10, GALNT11, GALNT12, GALNT13, GALNT14, GALNT15, GALNT16, GALNT17, GALNT18, GALNT2, GALNT3, GALNT4, GALNT5, GALNT6, GALNT7, GALNT8, GALNT9, GALNTL6, GANAB, GCNT1, GCNT2, GCNT3, GCNT4, GCNT7, GFPT1, GLCE, GMPPA, GMPPB, GNE, GNPTAB, GPAA1, GXYLT1, GXYLT2, HK1, HK2, HK3, HS2ST1, HS3ST1, HS3ST2, HS3ST3A1, HS3ST3B1, HS3ST4, HS3ST5, HS3ST6, HS6ST1, HS6ST2, HS6ST3, JAGN1, KRTCAP2, LARGE1, LARGE2, LFNG, MAGT1, MAN1A1, MAN1A2, MAN1B1, MAN1C1, MAN2A1, MAN2A2, MFNG, MGAT1, MGAT2, MGAT3, MGAT4A, MGAT4B, MGAT4C, MGAT5, MGAT5B, MLEC, MOGS, MPDU1, MPI, NANP, NANS, NDST1, NDST2, NDST3, NDST4, NGLY1, NUS1, OGT, OST4, OSTC, PAPSS2, PGAP1, PGAP2, PGAP3, PGM1, PGM3, PIGA, PIGB, PIGC, PIGF, PIGG, PIGH, PIGK, PIGL, PIGM, PIGN, PIGO, PIGP, PIGQ, PIGS, PIGT, PIGU, PIGV, PIGW, PIGX, PIGY, PIGZ, PMM2, POFUT1, POFUT2, POFUT3, POFUT4, POGLUT1, POGLUT2, POGLUT3, POMGNT1, POMGNT2, POMK, POMT1, POMT2, PRKCSH, RFT1, RPN1, RPN2, RXYLT1, SAR1A, SAR1B, SEC23A, SEC23B, SEC24B, SEC31A, SEC61A1, SEC61B, SEC61G, SEC62, SEC63, SLC10A7, SLC26A2, SLC35A1, SLC35A2, SLC35A3, SLC35C1, SLC35D1, SLC35D2, SLC37A4, SLC39A8, SRD5A3, SSR1, SSR2, SSR3, SSR4, ST3GAL1, ST3GAL3, ST3GAL4, ST3GAL5, ST6GAL1, ST6GAL2, ST6GALNAC1, ST6GALNAC2, ST6GALNAC4, STT3A, STT3B, TECPR2, TMEM165, TRAPPC1, TRAPPC10, TRAPPC11, TRAPPC12, TRAPPC2, TRAPPC2L, TRAPPC3L, TRAPPC4, TRAPPC5, TRAPPC6A, TRAPPC6B, TRAPPC8, TRAPPC9, TRIP11, TUSC3, UST, VMA12, VMA22, WBP1, XXYLT1, XYLT1, XYLT2
Column: pgen.1011406.s013.xlsx-All_Glycosylation_Proteins-Protein_Name

Genes (121): A4GNT, B3GALNT2, B3GALT5, B3GALT6, B3GLCT, B3GNT2, B3GNT3, B3GNT4, B3GNT5, B3GNT6, B3GNT7, B3GNT8, B3GNT9, B4GALNT2, B4GALT7, C1GALT1, C1GALT1C1, CHPF, CHPF2, CHST10, CHST11, CHST12, CHST13, CHST14, CHST15, CHST3, CHST4, CHST6, CHST7, CHSY1, CHSY3, CRPPA, CSGALNACT1, CSGALNACT2, DSE, EOGT, EXT1, EXT2, EXTL1, EXTL2, EXTL3, FAM20B, FKRP, FKTN, FUT1, FUT2, FUT4, FUT6, FUT7, GALNT1, GALNT10, GALNT11, GALNT12, GALNT13, GALNT14, GALNT15, GALNT16, GALNT17, GALNT18, GALNT2, GALNT3, GALNT4, GALNT5, GALNT6, GALNT7, GALNT8, GALNT9, GALNTL6, GCNT1, GCNT2, GCNT3, GCNT4, GCNT7, GLCE, GXYLT1, GXYLT2, HS2ST1, HS3ST1, HS3ST2, HS3ST3A1, HS3ST3B1, HS3ST4, HS3ST5, HS3ST6, HS6ST1, HS6ST2, HS6ST3, LARGE1, LARGE2, LFNG, MFNG, MGAT5B, NDST1, NDST2, NDST3, NDST4, OGT, PAPSS2, POFUT1, POFUT2, POGLUT1, POGLUT2, POGLUT3, POMGNT1, POMGNT2, POMK, POMT1, POMT2, RXYLT1, SLC10A7, SLC26A2, ST3GAL1, ST3GAL3, ST3GAL4, ST6GALNAC1, ST6GALNAC2, ST6GALNAC4, UST, XXYLT1, XYLT1, XYLT2
Column: pgen.1011406.s013.xlsx-O-linked_Glycosylation_Proteins-Protein_Name

Genes (292): A4GNT, ALG1, ALG10, ALG12, ALG13, ALG14, ALG2, ALG3, ALG5, ALG6, ALG8, ALG9, ATP6AP1, ATP6AP2, ATP6V0A1, ATP6V0A2, ATP6V0A4, ATP6V1A, ATP6V1E1, B3GALNT2, B3GALT1, B3GALT2, B3GALT5, B3GALT6, B3GAT1, B3GAT2, B3GAT3, B3GLCT, B3GNT2, B3GNT3, B3GNT4, B3GNT5, B3GNT6, B3GNT7, B3GNT8, B3GNT9, B4GALNT1, B4GALNT2, B4GALT1, B4GALT2, B4GALT3, B4GALT7, C1GALT1, C1GALT1C1, CAD, CHPF, CHPF2, CHST10, CHST11, CHST12, CHST13, CHST14, CHST15, CHST3, CHST4, CHST6, CHST7, CHSY1, CHSY3, CMAS, COG1, COG2, COG3, COG4, COG5, COG6, COG7, COG8, CRPPA, CSGALNACT1, CSGALNACT2, DAD1, DDOST, DHDDS, DOLK, DOLPP1, DPAGT1, DPM1, DPM2, DPM3, DSE, EOGT, EXT1, EXT2, EXTL1, EXTL2, EXTL3, FAM20B, FKRP, FKTN, FUT1, FUT2, FUT3, FUT4, FUT5, FUT6, FUT7, FUT8, FUT9, G6PC3, GALNT1, GALNT10, GALNT11, GALNT12, GALNT13, GALNT14, GALNT15, GALNT16, GALNT17, GALNT18, GALNT2, GALNT3, GALNT4, GALNT5, GALNT6, GALNT7, GALNT8, GALNT9, GALNTL6, GANAB, GCNT1, GCNT2, GCNT3, GCNT4, GCNT7, GFPT1, GLCE, GMPPA, GMPPB, GNE, GNPTAB, GPAA1, GXYLT1, GXYLT2, HK1, HK2, HK3, HS2ST1, HS3ST1, HS3ST2, HS3ST3A1, HS3ST3B1, HS3ST4, HS3ST5, HS3ST6, HS6ST1, HS6ST2, HS6ST3, JAGN1, KRTCAP2, LARGE1, LARGE2, LFNG, MAGT1, MAN1A1, MAN1A2, MAN1B1, MAN1C1, MAN2A1, MAN2A2, MFNG, MGAT1, MGAT2, MGAT3, MGAT4A, MGAT4B, MGAT4C, MGAT5, MGAT5B, MLEC, MOGS, MPDU1, MPI, MPPE1, NANP, NANS, NDST1, NDST2, NDST3, NDST4, NGLY1, NUS1, OGT, OST4, OSTC, PAPSS2, PGAP1, PGAP2, PGAP3, PGAP4, PGM1, PGM3, PIGA, PIGB, PIGC, PIGF, PIGG, PIGH, PIGK, PIGL, PIGM, PIGN, PIGO, PIGP, PIGQ, PIGS, PIGT, PIGU, PIGV, PIGW, PIGX, PIGY, PIGZ, PMM2, POFUT1, POFUT2, POFUT3, POFUT4, POGLUT1, POGLUT2, POGLUT3, POMGNT1, POMGNT2, POMK, POMT1, POMT2, PRKCSH, RFT1, RPN1, RPN2, RXYLT1, SAR1A, SAR1B, SEC23A, SEC23B, SEC24B, SEC31A, SEC61A1, SEC61B, SEC61G, SEC62, SEC63, SLC10A7, SLC26A2, SLC35A1, SLC35A2, SLC35A3, SLC35C1, SLC35D1, SLC35D2, SLC37A4, SLC39A8, SRD5A3, SSR1, SSR2, SSR3, SSR4, ST3GAL1, ST3GAL3, ST3GAL4, ST3GAL5, ST6GAL1, ST6GAL2, ST6GALNAC1, ST6GALNAC2, ST6GALNAC4, STT3A, STT3B, TECPR2, TMEM165, TRAPPC1, TRAPPC10, TRAPPC11, TRAPPC12, TRAPPC2, TRAPPC2L, TRAPPC3L, TRAPPC4, TRAPPC5, TRAPPC6A, TRAPPC6B, TRAPPC8, TRAPPC9, TRIP11, TUSC3, UST, VMA12, VMA22, WBP1, XXYLT1, XYLT1, XYLT2
Column: pgen.1011406.s013.xlsx-Glycosylation_ERC_Values-Var1; pgen.1011406.s013.xlsx-Glycosylation_ERC_Values-Var2

Genes (31): DPM1, DPM2, DPM3, GPAA1, MPPE1, PGAP1, PGAP2, PGAP3, PGAP4, PIGA, PIGB, PIGC, PIGF, PIGG, PIGH, PIGK, PIGL, PIGM, PIGN, PIGO, PIGP, PIGQ, PIGR, PIGS, PIGT, PIGU, PIGV, PIGW, PIGX, PIGY, PIGZ
Column: pgen.1011406.s013.xlsx-GPI_Genomewide_ERC_Values-GPI_Protein

Genes (8): GPAA1, PIGA, PIGG, PIGM, PIGO, PIGT, PIGW, PIGZ
Column: pgen.1011406.s015.xlsx-Top_pairs_tested_in_vivo-GPI_Gene

Genes (16): ALG1, ATG7, DHODH, DOLK, HDHD3, HTT, INF2, MTRFR, PHRF1, RBSN, SMPD4, TRIP11, TTC8, TUBGCP2, ZGPAT, ZNF622
Column: pgen.1011406.s015.xlsx-Top_pairs_tested_in_vivo-Gene_2

Genes (25): ALG1, ATG7, DHODH, DOLK, GPAA1, HDHD3, HTT, INF2, MTRFR, PHRF1, PIGA, PIGB, PIGG, PIGM, PIGO, PIGT, PIGW, PIGZ, RBSN, SMPD4, TRIP11, TTC8, TUBGCP2, ZGPAT, ZNF622
Column: pgen.1011406.s015.xlsx-Primer_sequences_for_qPCR-Human_Gene

Paper: PMC11419382
